Gene lists read by software from the paper's tables and supplementary files (Rummagene). Names were converted to human gene symbols, whatever the organism studied; row order is not kept.

Genes (18): TMPRSS2, CXCR3, CXCL10, IL25, CCL3, IL10, CCR4, ACE2, CCL20, CCR5, GATA3, CXCL9, CCL4, IL17A, GAPDH, CXCL11, CCR6, CCL2
Column: mmc2.docx-0-Gene

Paper: PMC8985416
